Paper: PMC11935710
Gene lists read by software from the paper's tables and supplementary files (Rummagene). Names were converted to human gene symbols, whatever the organism studied; row order is not kept.

Column: JAH3-13-e036274.nxml-Table_2-Gene
Genes (16): MFAP5, ACTA2, SMAD2, TGFB2, LOX, SLC2A10, MYH11, TGFB3, PRKG1, TGFBR2, SMAD6, COL3A1, FLNA, MYLK, TGFBR1, SMAD3

Column: JAH3-13-e036274.nxml-Table_4-Gene; JAH3-13-e036274-s001.pdf-5-Gene
Genes (14): LOX, PRKG1, FLNA, MYLK, ACTA2, COL3A1, TGFB3, TGFB2, MYH11, SMAD6, TGFBR2, SMAD3, MFAP5, TGFBR1
